Paper: PMC8591804
Gene lists read by software from the paper's tables and supplementary files (Rummagene). Names were converted to human gene symbols, whatever the organism studied; row order is not kept.

Column: 13046_2021_Article_2116.nxml--Gene_name
Caption: In order to clarify the regulatory mechanism of STOML**2**  The results of yeast two-hybrid screening assayPHBFLI1PHB2DTYMKGLP1RATP5PDPRSS2GLP1CD8ACETN1ATP5PBCPVLTCF7L2
Genes (12): PHB2, CD8A, TCF7L2, CETN1, PHB1, ATP5PB, CPVL, GLP1R, FLI1, PRSS2, DTYMK, ATP5PD
